Source: Rummagene, which extracts columns of genes from supplementary tables. Genes are given as human symbols even where the study used another organism, and not in the table's order.

Genes (12): ADAMTS9, CDKAL1, IGF2BP2, JAZF1, KCNJ11, KCNQ1, NOTCH2, PPARG, SLC30A8, TCF7L2, THADA, WFS1
Column: v1.xml-Table_1-Region_gene

Paper: PMC2694564
